Paper: PMC8282794
Source: Rummagene, which extracts columns of genes from supplementary tables. Genes are given as human symbols even where the study used another organism, and not in the table's order.

Column: 42003_2021_2397_MOESM5_ESM.xlsx-Sheet1-Candidate_genes_identified_from_the_kinome-wide_CRISPR_screen_at_FDR_0_3
Caption: the P value-based sgRNA ranking and corrected for multiple hypothesis testing to identify candidate genes**2**  Supplementary Data 2
Genes (18): TLK1, DYRK4, ABL1, TGFBR2, TRRAP, STK25, CDK12, BRD2, BRD3, ACTR2, TAOK1, TLK2, C17orf75, YES1, LATS2, CDKL3, MAP3K11, PTK2

Column: 42003_2021_2397_MOESM6_ESM.xlsx-D12_BvsP_all_sgrna_summary-Gene; 42003_2021_2397_MOESM6_ESM.xlsx-D21_BvsP_all_sgrna_summary-Gene; 42003_2021_2397_MOESM6_ESM.xlsx-D12_BvsP_all_gene_summary-id; 42003_2021_2397_MOESM6_ESM.xlsx-D21_BvsP_all_gene_summary-id
Caption: identified from positive or negative selection, respectively. At a false discovery rate (FDR) ≤ 0.**3**  Supplementary Data 3
Genes (761): RPS6KA1, FGFR1, ERBB4, FN3K, CCL2, EPHB4, LMTK1, FGFR4, MEX3B, DDR1, LRRK1, PNKP, CSNK1G2, HSPB8, AK7, PIP4K2A, CAMKV, PAN3, PIK3CD, EPHA5, ERBB2, TEC, SYK, FASTKD1, HASPIN, MAP3K1, SIK3, ROR2, MATK, PANK1, NTRK2, PGM2L1, MAP2K3, PAK2, CDK5R1, CDK5, SIK1, ARSG, COASY, LRPPRC, LAMTOR3, MVK, STK10, DAPK1, KSR1, PLXNA4, PAPSS1, TRIM24, PKM, TEX14, GK5, TNK2, SCYL3, GAK, WNK2, PIP4K2B, CSNK1G1, HKDC1, EPHA10, PRKAR1A, NOL9, FPGT-TNNI3K, NAGK, DGUOK, STK39, LMTK2, NME2, UCK2, PIP5K1C, PHKA2, HK2, BMPR1A, CAMK2D, BRSK2, MAP3K10, LATS2, CAMK2B, MPP3, CAMKK2, ITPKB, COQ8A, GRK2, MAPK4, ALK, CDK15, MAP4K4, CSNK2A1, MPP1, TTN, EPHA1, MAST1, ATM, IRAK1, MAGI3, PDGFRB, DCK, TRIB1, ACVR2B, PDIK1L, TSSK6, OXSR1, CERKL, MYT1, RIOK3, CDK17, PSKH1, EIF2AK2, TPD52L3, ATP23, MAPKAPK2, TYK2, MARK1, PACSIN1, PIK3R5, CKB, N4BP2, STK4, ULK4, ITPKA, GSK3B, DGKD, MAST3, LYN, PIK3C2A, CDK4, DYRK3, C17orf75, NME6, SGK1, PRPS1, CIB1, CDK3, PRKAB2, TRPM6, SGK2, CDC42BPB, MAP2K2, GRK7, CDK1, CSF1R, DDR2, CMPK2, CERK, ACVRL1, AKT3, CASK, PHKG2, PIM1, DYRK2, MASTL, NEK10, EPHA8, STK16, FGFRL1, PAK5, NEK9, IRAK2, NMRK1, HK1, NLK, PFKM, TP53RK, CLK4, RIPK3, PRPS2, MAPK1, NME1-NME2, CHEK2, PRKCZ, PIP5K1A, ACVR1, DGKB, BTK, CALM3, RET, RSKR, EIF2AK1, PANK2, MAP3K13, TKFC, TGFBR2, PRP4K, CDK18, RPS6KB2, CLK3, SCYL1, STK25, CAMK1, TEK, NEK2, MPP7, DAPK2, BUB1B, STK32B, TRIM27, TESK2, MET, STK38L, TWF1, AK2, MINK1, TRIM33, IGFN1, TRIO, MAPK3, JAK2, EIF2AK4, PDXK, PI4K2A, MELK, ZAP70, MPP2, CSNK2A2, MAPK8, CDK11B, BRD3, IDNK, CKMT2, ADCK2, PRKCA, MST1, PAK4, PANK3, NEK7, PFKFB1, PRKACG, CAMK2G, FCSK, FASTKD4, FGR, IKBKE, PI4KA, IKBKB, COQ8B, PIK3R1, PKN2, TNIK, MAPK7, EPHA6, PPIP5K2, CMPK1, EPHB1, LCK, NME5, STK35, TXK, FXN, STRADB, PRKAA1, FASTK, RAF1, TRIM28, CDKL2, MAP3K14, EPHB3, STK36, NME1, TRPM7, SH3BP5L, MAP3K15, MAP2K5, MAPK6, UHMK1, RIOK2, HK3, PNCK, SGK3, NEK5, CKMT1A, MAPK12, KHK, CKS2, PTK2, RPS6KL1, MAP4K3, RPS6KA5, SLK, PIP4K2C, CSNK1A1, MAP2K1, TESK1, PDK4, ABL1, DCLK1, CPNE3, DGKH, ROR1, PIP5KL1, NME8, MYLK4, LATS1, HUS1, CDKL4, MAP3K5, ACVR1B, IP6K3, GK2, PKLR, CHUK, PHKB, ADCK5, RIPK1, TK1, TPR, MLKL, PFKFB2, OSR1, ALPK1, PRKACB, KIT, DOLK, NTRK1, PRKCI, PIM3, NIM1K, OBSCN, MAP2K4, SRPK2, PINK1, ROS1, NEK6, TRIB3, MKNK2, CAMK1D, TJP2, TTBK2, ATR, MAP3K2, HCK, SRM, PTK6, ADK, CAMK4, PIK3C2B, TSSK1B, PRKCE, FASTKD3, ERN2, GRK6, STK17B, NPR1, CRKL, PIK3CB, BMPR2, BMP2K, CDK10, NUAK1, WHR1, CDK6, SBK2, CERT1, AKT2, GUCY2D, GNE, PFKFB4, CLP1, PRKAB1, MAPK10, GALK1, CHKA, INSR, CSNK1G3, MORN1, PKD1, KALRN, MARK4, PI4KB, PASK, PAK1, MAP3K11, MAPKAPK3, TGFBR1, ALPK2, PTK2B, CDC42BPA, EIF2AK3, STRADA, CD2, LRRK2, STK31, HIPK4, ETNK2, RPS6KC1, CSNK1A1L, LMTK3, TAOK3, CAD, PRKAG2, SBK3, PIK3CA, HIPK2, RPS6KA3, FASTKD2, PRKAG3, SNX16, MAP3K9, SRPK1, NME4, DLG3, NADK2, MAP2K7, BCKDK, SEPHS2, CSK, NEK3, DSTYK, MAPK15, IGF1R, XYLB, DYRK4, PTK7, UCKL1, TNNI3K, SRMS, MOK, ACVR2A, MST1R, MAP3K20, PKN1, ROCK1, PAK6, MUSK, BMPR1B, PIP5K1B, PDPK1, PIK3R4, MAP4K1, WNK3, CIT, LIMK2, CHEK1, FGFR3, MAGI1, CDK16, PHKA1, PRKD2, ULK1, CAMK1G, MYO3A, CSNK2B, DTYMK, MTOR, JAK3, MORN2, GSK3A, BRDT, BRD4, SBK1, MAST2, SRC, ADPGK, GALK2, ATMIN, MAPKAPK5, CILK1, SPHK2, AGK, WEE1, TAF9, MAP3K6, WNK1, NME7, NRBP2, ANKK1, CDK9, PRKAA2, DYRK1B, DCLK2, PRKAR1B, PDGFRA, PRKAR2A, TAF1, PLK2, PLK1, ALDH18A1, EPHA4, PDGFRL, PDK1, TSSK4, TRRAP, IRAK4, AK4, TBCK, FER, GUCY2C, RNASEL, SPHK1, TSSK2, PGK2, KDR, TAB1, PRKX, AXL, MYLK2, C8orf44-SGK3, AK3, DGKA, CDK2, VRK1, ARAF, CIB4, PLK3, FLT3, PRKD3, IPMK, ACTR2, PIK3CG, RPS6KA4, LTK, STK3, MAPK11, ABCC1, GLYCTK, SLAMF6, TRIB2, STYK1, BCR, MAP2K6, STK40, MPP4, HIPK3, FRK, CALM1, CDK20, POMK, SPEG, GSAP, TAF1L, PXK, GUCY2F, AKT1, TIE1, MAST4, NME3, RIPK2, VRK2, CDKL5, GUK1, ULK3, ITPK1, PRKCG, CARD11, GRK3, RPS6KA6, TYRO3, CKMT1B, PHKG1, TK2, TPK1, GCK, PDK3, PRKCH, GRK4, PKN3, STK33, PFKFB3, PLK4, PLXNA3, RFK, RIOK1, TWF2, EPHA2, NEK11, ETNK1, DGKG, TGFBR3, PFKP, NTRK3, PFKL, NPR2, BMX, SH3BP4, MARK2, PAPSS2, DAPK3, PEAK1, UCK1, STKLD1, PBK, MAP4K5, CSNK1D, PGK1, NEK1, SHPK, TTBK1, RIPK4, RP2, PRKRA, STK32A, CDK13, ADCK1, PLAU, CHKB, LIMK1, MARK3, BAZ1B, CDKL3, NRK, STK26, STK11, PRKD1, NUAK2, CDK7, MAP3K19, RAB11FIP5, DCAKD, MAP3K3, TAOK1, NEK4, RBKS, ITPKC, TLK1, ULK2, ILK, MYO3B, CDKL1, CDC7, EPHB6, AK5, ERBB3, RYK, GTF2H1, PKD2, PCK2, NMRK2, PIKFYVE, DCLK3, AK1, WEE2, ROCK2, FGFR2, IP6K1, PIK3R3, MKNK1, PIK3C2G, NME9, STK32C, MAP3K7, IP6K2, PRPS1L1, PRKG2, GRK5, DGKE, PSKH2, CDK11A, DGKZ, GK, DGKI, AURKB, NEK8, EEF2K, AK8, TNK1, PI4K2B, NUP62, CDK19, BRSK1, PRKG1, JAK1, SH3BP5, CKS1B, RPS6KA2, HIPK1, AURKC, AURKA, MAP3K12, TBK1, DGKK, ITK, NTPCR, PRKDC, TSSK3, MAP3K8, TAOK2, TTK, STK17A, EPHA3, CAMKK1, YES1, FGGY, CLK2, PRKAG1, MYLK3, CAMK2A, PAK3, BRAF, AMHR2, CDK12, ALPK3, EPHA7, EGFR, CKM, PIK3C3, PALS1, ERN1, MAP4K2, RPS6KB1, PIM2, PDK2, EXOSC10, SMG1, MOS, CDC42BPG, SIK2, MYLK, FES, PRKACA, FYN, SRPK3, CROT, BRD2, CLK1, PPIP5K1, CSNK1E, KSR2, PMVK, HUNK, ACVR1C, IRAK3, PRKCD, PLK5, STK24, PRAG1, CDK14, NRBP1, EPHB2, PANK4, DGKQ, FLT1, MAK, AK9, INSRR, BUB1, TLK2, WNK4, SCYL2, FLT4, FN3KRP, IPPK, PRKCB, BLK, FASTKD5, DYRK1A, PKMYT1, AAK1, DLG1, MAPK9, NADK, SNRK, ABL2, LRGUK, MAPK13, MAP3K4, DMPK, PRKCQ, MERTK, VRK3, MAPK14, PCK1, PRKAR2B, PKDCC
